Paper: PMC11223171
Source: Rummagene, which extracts columns of genes from supplementary tables. Genes are given as human symbols even where the study used another organism, and not in the table's order.

Column: fvets-11-1413920.nxml-Table_3-Item1
Genes (8): CALB1 FGF23 SLC34A1 SLC34A2 SLC34A3 TRPV5 TRPV6 VDR

Column: Table_1.DOCX-0-Genes
Genes (9): CALB1 FGF23 GAPDH SLC34A1 SLC34A2 SLC34A3 TRPV5 TRPV6 VDR
